Gene lists read by software from the paper's tables and supplementary files (Rummagene). Names were converted to human gene symbols, whatever the organism studied; row order is not kept.

Genes (10): FASTKD1, PIH1D2, LSM5, RBM20, RBM24, PUS7, PNPT1, AHNAK2, ALYREF, RRP15
Column: 41598_2025_Article_94968.nxml-Table_1-ID

Genes (744): ATP8B4, DTL, BCL2A1, PLEKHS1, KIF21A, PPP1R36, SPEF1, SLC22A4, KRT6B, XPOT, POGLUT1, TNFSF4, RSPH1, ADIRF, RBM24, SYBU, BRIP1, SLC6A14, DNAJA4, FN1, GALNT12, CD200, EZH2, CEP55, GDPD3, KIF18B, CCL15, POSTN, FAM174A, ALYREF, VILL, GSTA3, AURKA, VWA5A, C11orf16, CES1, RAD54B, BEST4, ZMYND12, ASS1, MOK, LXN, CDC20B, FZD7, USP18, VANGL2, NEK5, MTCL1, EYA2, NDC80, C11orf97, ATP11C, PLBD1, PIH1D2, SLC34A2, CD1D, SNTN, MMP1, SULF1, CLDN7, MEST, IFFO2, CDS1, CFAP53, SELENBP1, UHRF1, SLC2A10, DZIP1L, C11orf96, ZC2HC1C, RRAD, XAF1, TYROBP, KRT23, CXCL14, EPHA2, TMEM125, APOBEC3A, TTK, AGBL2, SLC27A2, ATP12A, MORN5, GSKIP, CLDN10, SPRR1B, CHST6, CST6, FAM3B, MELK, CCDC81, F3, FBXO5, SERPINB11, ATP6V0A4, INTS13, ITGAV, COL4A2, TCL1A, ZNF750, SPINK7, CAPN14, CLU, UNG, BMP2, GRHL3, MUC16, MMP12, FAM216B, H2AC18, KRT80, IL33, DNAI3, SPP1, SERPINB4, SRD5A2, SCGB1A1, OIP5, C1orf116, CDK1, SLPI, TMEM200A, CLIC3, CD14, GNLY, CFAP251, CD72, TNFAIP6, RSPH9, DRC9, SPC25, CKMT1A, LPL, SLC51A, PGAP1, DRC10, ALDH3A1, AGR2, CSAG2, PLS1, CDH26, VASH2, DNAJB13, XKR4, DNAI7, PUS7, TIPIN, VCAM1, KLK11, PZP, SMIM5, AQP3, PLA2G7, FANK1, PCNA, C16orf54, HS3ST6, KCNE1, LCN2, NMU, C1orf87, MCM2, CTPS1, MGLL, GRB14, DMKN, DNAH5, CENPE, SPA17, MUC5AC, SH3BGRL2, TIPE1, RUMY1, S100P, DSG2, EPAS1, CKB, CTHRC1, NME5, CXXC5, PCOLCE2, COL15A1, VSIG2, TMEM232, DDX60, DNER, CFAP161, ODAD4, GABRP, CIB1, FHL2, MDH1B, LRRC46, ENKD1, SRD5A3, C6orf141, NLRP7, BEX3, CFAP45, ANKRD35, SMIM31, CFAP90, RAN, PSCA, INSM1, FAM3D, DHCR24, CACNA2D1, TMEM45B, CYP4B1, GAPT, LRRC71, ABLIM1, BST2, GREM1, ANXA1, SCIN, GBP5, RAB37, ANKRD45, PABPC4L, GINS1, CDCA7, WFDC2, AKAP14, ZBBX, IFIT3, NUP107, UBXN10, AKR1C3, TCIM, ZDBF2, HOATZ, DHRS9, SPAG17, CHL1, IRAG2, ENKUR, TYMS, RBM20, TOP2A, SERPINB2, APOC1, FAM81B, ANXA3, H2BC21, AKR1C2, CRNN, CFAP299, CFAP47, CXCL9, IQUB, NEDD1, STATH, FAM110C, TUBB2A, SDR16C5, ZNF260, IFI27, BPIFB1, MASTL, ERICH3, TEKT3, CCN2, TMPRSS11D, ALDH1A3, JCHAIN, SERPINB7, NEMP1, MUC19, MUC20, IFIT1, CNFN, PTPRZ1, ZNF185, DNAI4, DEPDC1B, AKR1B10, CFAP276, RRM2, COXFA4L3, CIPC, RFC4, STOML3, CYP24A1, LTF, BEX4, CHI3L1, CFAP107, RAI14, NKG7, GJA1, CATSPERD, CCDC39, MANSC1, CENPF, ECRG4, MTERF3, C3, TOX3, MSLN, BUB1B, CCDC74A, UBE2T, NCAPG2, CCL8, KLF5, ODAD2, TPX2, ROPN1L, IL20RB, GZMB, CCDC80, RIBC2, FIGNL1, DRC1, OSCP1, MNS1, CCDC146, KIF20A, SPRR2B, MUC4, LRRC34, BBOF1, STAR, SERPINB3, TPPP3, PACRG, KRT13, CALML5, SPAG6, SYTL2, EPB41L3, GPR18, CFAP263, NQO1, ROBO1, ANKRD22, HMMR, CCDC181, CCNE2, PRKAR2B, TMPRSS4, CGN, IL13RA2, IL1R2, SAA2-SAA4, MUC1, LRP11, GMNN, CDC6, B3GNT7, CDC7, RACGAP1, KIF11, PLEKHH1, PHF14, SMAGP, UPK1B, FBXO15, TMC5, CYSTM1, KIF23, FASTKD1, GNE, CNTNAP2, TMEM38B, CFAP210, IER3, RHCG, CETN2, CCL3, TUBA4A, PCSK5, PAICS, RSAD2, PDZK1IP1, GORAB, KRT4, PCP4L1, ATAD2, UBE2C, TFF3, CRCT1, MB, PI3, C22orf23, ZIC2, DRC3, ASPM, ANGPT2, CCDC17, DNAH12, PROS1, SELE, PRC1, DNA2, KIF14, PSENEN, GPD1L, PNPT1, SYNPO2, SCEL, ELL3, CKS1B, FHOD3, KIT, SLC16A5, KLRC1, CENPK, C1QB, TTC9, LYPD3, IFNG, CD1C, CRIP1, PPAT, S100A8, SPINK5, CFAP184, IL15, CSE1L, ARHGAP18, NUDT1, SLC25A32, SACS, CIMIP1, ARMC2, NREP, CDK4, FLVCR1, CYSRT1, BCAS1, ILF2, CCDC89, FCRL1, PARPBP, GRAMD1C, DNAAF4, CEACAM6, ALCAM, COL4A1, AHNAK2, GDA, MUC15, PAPSS2, CLIC6, TMPRSS11B, KIF15, S100A2, CKS2, P4HTM, MSMB, ABCA13, CAV1, TOGARAM2, MLF1, CLCA2, MCM10, ERO1B, GZMH, MMP3, MYC, SNX31, RHPN2, C7orf57, C19orf33, LRRC10B, UBL3, TMEM190, TSPAN1, CFAP96, TUBB4B, CXCL11, ID1, NCAPG, ELF3, DNAAF3, LGALS1, MCM7, DNALI1, GALNT11, MAP3K19, CD55, WDR54, TM7SF3, ZNF367, CAPS2, SCRN1, CCR6, PLAAT4, RCN1, KLRB1, PFN2, RSPH4A, KRT14, DAW1, TNFRSF21, ANKRD29, CXCL1, TIGAR, LSM5, ZMYND10, INHBA, MAD2L1, DLGAP5, ODAD1, ASB9, NME1, CENPH, HSPB8, AGR3, SLC15A2, OSBPL6, ALOX15, EFHC1, CAPSL, ERICH5, CD163, CDC45, DONSON, HOXA10, CFAP126, COL5A2, DNAAF6, SLC44A4, TJP3, KCTD3, NUAK1, DCDC1, IFI44L, GSTA1, ADAM23, CCDC78, KCNRG, ABCA3, SPRR1A, HOXC6, ADH1C, CD59, LGR5, CFAP206, CHST9, TTC29, COL6A3, NBEA, TEKT1, MUC13, SNX10, PRRX1, TMC4, TMA16, ZBED3, PTGR1, SAA1, CD19, PRSS23, ANLN, CCL4, SPAG1, CCNA2, NUCB2, ZWINT, ADGB, TSTD1, CEACAM5, EFHB, VRK2, SPATA18, PRR15, KRT6A, ADAMDEC1, PBK, PDGFRL, OXTR, SAC3D1, PGCKA1, GHR, DNAH9, ARNT2, FAM107B, SLC16A9, ZNF195, CLCA4, CD52, DYNLT5, CAPS, CYP4X1, TUBB3, TMEM154, CLDN3, SPMIP6, CXCL17, CCDC190, HERC5, RBBP8, ZNRF3, GON7, FCGR3B, VCAN, CEP192, CXCL10, IFI44, CFAP52, SORD, CDHR3, RMI2, RIPOR2, TPRG1, DYDC2, DUOX2, HSPA4L, CENPU, MSH2, MS4A1, CABCOCO1, SPIN4, RNASE4, ST6GALNAC1, LRG1, LY6D, PTGS2, MAL, COL1A2, SPARC, SPATA17, SCUBE2, MS4A8, SERPINB13, FJX1, RAB38, TP53INP2, MNDA, EVA1C, DBF4, ZNF112, PIGR, DYNLRB2, MINPP1, RHOV, PRDX5, FAM229B, NUSAP1, MAP7D2, CIMAP3, ADA, WDR49, CFAP300, RAD51AP1, INAVA, DNAI2, SMC2, IFT172, MORN2, ENPP4, LHX2, TUBA1A, TAF1A, C11orf52, MLPH, RPTN, CRYM, DRC12, CP, GZMA, SAXO2, SPRR3, CFAP70, ANXA9, NUF2, COL10A1, GJB6, ID2, KIF18A, PIERCE1, FCRL4, SERPINB1, BANK1, COL3A1, ADH7, CH25H, RIIAD1, SGMS2, S100A9, EXO1, THBS2, SLCO5A1, ADGRF1, LIPH, CLMN, VPREB3, SLC27A6, TNFSF15, SLC22A16, PSAT1, MEIS2, CLDN23, RGS22, PROM1, GCNT3, SCGB2A1, GBP6, IMPACT, PLAC8, KRT24, CNN3, ENPP5, LAMB1, ARMC3, CXCL3, PPL, EFHC2, SGCE, FAM221A, MALL, TSPAN6, SMIM22, ZWILCH, CCL2, CBX7, DNAAF11, NFE2L3, TMEM231, ZNF84, GGT6, PMAIP1, ZNF121, RRP15, NR4A2, TNFRSF11B, GAD1, ALDH1A1, KLHDC9, PRMT3, HELLS, CCNB1, TWSG1, CHN1, TEKT2, CFAP95, HAUS1, NPL, TUBA4B, KNTC1
Column: 41598_2025_94968_MOESM6_ESM.xlsx-Sheet1-Supplementary_Table_S1_795_DEGs_were_identified_between_NPC_and_healthy_control_samples

Paper: PMC11929837
